Paper: PMC7774747
Source: Rummagene, which extracts columns of genes from supplementary tables. Genes are given as human symbols even where the study used another organism, and not in the table's order.

Column: CAM4-9-9485-s009.xlsx-Table_S2-Unnamed_1
Caption: well as NFE2L2, KEAP1, NIN, ARID1A, and TSC2 in subtype 3 (Figure 5A; Table **S2**)  Table S2  Click here for additional data file
Genes (6): CMTR2, COL5A2, KRAS, PTEN, WRN, WT1

Column: CAM4-9-9485-s009.xlsx-Table_S2-Unnamed_2
Caption: well as NFE2L2, KEAP1, NIN, ARID1A, and TSC2 in subtype 3 (Figure 5A; Table **S2**)  Table S2  Click here for additional data file
Genes (5): ARID1A, KEAP1, NFE2L2, NIN, TSC2

Column: CAM4-9-9485-s010.xlsx-Table_S3-Unnamed_1
Caption: EGFR and subtype 3 KEAP1 (LR = −1.6, p‐value < 0.001) (Figure 5E, Table **S3**)  Table S3  Click here for additional data file
Genes (14): ARID1A, CMTR2, COL5A2, EGFR, KEAP1, KRAS, NFE2L2, NOTCH1, PIK3CA, PTEN, TSC2, TSHR, WRN, WT1

Column: CAM4-9-9485-s010.xlsx-Table_S3-Unnamed_2
Caption: EGFR and subtype 3 KEAP1 (LR = −1.6, p‐value < 0.001) (Figure 5E, Table **S3**)  Table S3  Click here for additional data file
Genes (14): ARID1A, CMTR2, COL5A2, EGFR, KEAP1, KRAS, NFE2L2, NIN, NOTCH1, PTEN, TSC2, TSHR, WRN, WT1
